Paper: PMC11740681
Source: Rummagene, which extracts columns of genes from supplementary tables. Genes are given as human symbols even where the study used another organism, and not in the table's order.

Column: IRNF_46_2365982.nxml-Table_1-Gene
Genes (5): CCL2 GAPDH ICAM1 IL17A IL6

Column: IRNF_46_2365982.nxml-Table_3-Key_targets
Genes (23): AKT1 BCL2 CASP3 CCL2 CCND1 CDKN1A CXCL8 EGF EGFR ESR1 FOS HIF1A IFNG IL1B JUN MAPK1 MMP9 MYC NFKBIA PTGS2 RELA STAT1 TP53
